Paper: PMC8166979
Gene lists read by software from the paper's tables and supplementary files (Rummagene). Names were converted to human gene symbols, whatever the organism studied; row order is not kept.

Column: 41598_2021_Article_90843.nxml--Protein
Caption: Of the 71 proteins analyzed, **5**  Association between visceral fat rating and protein levels stratified by BMI categoriesCoefCCL3CCL11CCL23IL6LIFRMCP1SCF
Genes (7): CCL11 CCL2 CCL23 CCL3 IL6 KITLG LIFR
